Gene lists read by software from the paper's tables and supplementary files (Rummagene). Names were converted to human gene symbols, whatever the organism studied; row order is not kept.

Genes (36): IL6, SOCS2, CD44, GJB2, PCGF2, RTN1, SOCS3, CCL5, ID2, MUC1, TNFRSF11A, CCND2, GNA15, RASSF4, SERPINA1, WT1, STAT1, LMNA, CXCL10, CCL17, PHLDA1, PTPRG, MT2A, PRAME, AMPH, JUN, STAT5A, IER3, ADRB2, ATF3, CCL22, HGF, TNFAIP6, CX3CL1, FOXC1, FBXO32
Column: CAS-112-4604.nxml--Unnamed_0
Caption: genes that were reported to be upregulated in H/RS cells microdissected from HL tissues. 1**2**  Gene set enrichment analysis (GSEA) detailsADRB2PCGF2CXCL10LMNAIL6PTPRGSERPINA1CCL22STAT1AMPHWT1SOCS3RTN1MT2ATNFRSF11ACD44IER3STAT5ACCND2PRAMESOCS2MUC1ATF3JUNFBXO32ID2RASSF4CX3CL1GJB2TNFAIP6CCL17GNA15HGFCCL5FOXC1PHLDA1

Paper: PMC8586691
